Gene lists read by software from the paper's tables and supplementary files (Rummagene). Names were converted to human gene symbols, whatever the organism studied; row order is not kept.

Genes (10): ACO1, CDO1, IREB2, GAPDH, SLC11A2, SLC40A1, ACSL4, SLC39A14, SLC7A11, GPX4
Column: pbio.3001862.s009.xlsx-Fig_5-Unnamed_2
Caption: and datasets supporting the conclusions of this article are available in additional supplementary file **S1 Data**  Underlying data for Figs 1–7 and S1–S7.(XLSX)  Click here for additional data file

Genes (11): SLC7A11, CDO1, GPX4, SLC39A14, SLC40A1, ACO1, TFRC, GAPDH, SLC11A2, IREB2, ACSL4
Column: pbio.3001862.s009.xlsx-Fig_S5-Unnamed_2
Caption: and datasets supporting the conclusions of this article are available in additional supplementary file **S1 Data**  Underlying data for Figs 1–7 and S1–S7.(XLSX)  Click here for additional data file

Genes (11): SLC11A2, ACO1, IREB2, CDO1, SLC40A1, HBP1, SLC39A14, GPX4, GAPDH, UHRF1, SLC7A11
Column: pbio.3001862.s008.docx-0-Gene
Caption: line. The primers’ sequences used in this study were listed in the Supporting information (**S1 Table**)  Primers used in the experiments.(DOCX)  Click here for additional data file

Paper: PMC10351698
